Gene lists read by software from the paper's tables and supplementary files (Rummagene). Names were converted to human gene symbols, whatever the organism studied; row order is not kept.

Genes (24): CCL28, CSF1, CSF2, CSF3, CXCL1, CXCL10, CXCL11, CXCL12, CXCL13, CXCL14, CXCL16, CXCL2, CXCL3, CXCL5, CXCL6, CXCL8, CXCL9, FGF1, FGF2, FGF3, FGF4, FGF5, FGF6, FGF7
Column: pone.0311981.s003.pdf-0-CCL27

Paper: PMC11493263
